Paper: PMC5029458
Source: Rummagene, which extracts columns of genes from supplementary tables. Genes are given as human symbols even where the study used another organism, and not in the table's order.

Column: supp_058347.116_Supplemental_File2.xlsx-SPC01_MA_genes-LRRC3
Caption: Supplemental Material
Genes (71): KL CNNM1 FGF1 GGTA1 RCAN3 MPIG6B LAMA3 ZNF578 VAX2 DPP6 C1QL3 RIC3 PCSK9 TMEM132D SPI1 PDE2A PSORS1C1 CLEC5A C6orf132 TSPEAR HS3ST4 KRT2 TVP23A HS3ST6 LRRC61 PLA2G4A ANKH TMEM235 GMCL2 MSX1 MUC21 TRHR TXLNB CLEC10A HTR7 PSORS1C2 MBP COPG2 FGF14 TNFRSF10D TMOD1 LAMC2 PEX6 TENM4 ABCC8 ANKLE1 TMEM132B MGST2 MCTP2 ADAMTS16 CADM2 CHST1 ARHGAP22 THNSL2 KCNA4 EVC2 ALDH8A1 NPR3 FTCD ELAPOR2 YBEY RANBP3L TTC22 TRIM10 ADGRG5 MYH14 HEATR4 SLC25A21 GRID1 SLAMF8 SFMBT2

Column: supp_058347.116_Supplemental_File2.xlsx-iPS_MA_genes-LCN10
Caption: Supplemental Material
Genes (56): HTR7 NPFFR2 DNAJA4 GALNT3 ERG SYCP2L GMCL2 PKIB PAPOLB TCERG1L ZNF528 YBEY SLITRK6 XKR9 LRRC61 MLH3 HEATR4 FTCD CACNB2 GRID2 ZNF560 PDE2A TRHR SLCO1C1 DEUP1 LBP TRIM10 PDE4DIP LRAT DYNC1I2 NLRP2 ARMS2 TRDN BBOX1 DNAJC15 HS3ST6 OR2D3 MYH14 AHSG PEX6 LRRTM4 ZNF578 DPP6 COLEC11 GARIN1B THNSL2 GAS7 CLEC10A RBFOX1 KRT2 LUZP2 ADGRG5 PTCHD3 SORBS2 CLUL1 SLAMF8

Column: supp_058347.116_Supplemental_File2.xlsx-NSC_MA_genes-SELL
Caption: Supplemental Material
Genes (99): TRIM10 ST8SIA3 ZNF280D SLC16A14 CTSO ACSS3 SPINK5 F2 UNC13C CMBL PKIB XKR9 PDE4DIP ENAM FMO4 RNF212 RNASEL NLRP2 LGALS12 KRT2 THNSL2 NLRP3 HS3ST6 GMCL2 OLFM1 CTSC CNTLN VAX2 ENPP2 HSD17B12 PEX6 TNFRSF10A TCERG1L MROH1 B3GALNT1 CLUL1 RAD50 CLEC10A EPDR1 SLC6A1 HEATR4 SPTBN5 CAPS2 XKR5 ITGB2 MPV17L PSCA HOXA7 PLA2G4A TXNRD2 SLC8A3 CRPPA PAX8 F7 CD226 EFCAB13 FGFR4 ZNF732 NPR3 LMAN1L FBP2 DDX25 SLAMF8 PWWP2A ITGAE RFLNA DGCR6 CYS1 COL14A1 RNF175 ZNF311 PABPC4L TTC22 FBXO32 IRAK4 CYP7B1 TEKT1 MRI1 TRPA1 PSMB9 TRIM58 BBOX1 CACNB2 LHFPL4 CBLN2 MUC20 PRELID2 SHISA9 DNAJC15 GARIN5B RANBP3L GLYATL2 PARP14 COPG2 SAV1 WDR72 COMT DPY19L2 FRMPD2
